Paper: PMC13626205
Gene lists read by software from the paper's tables and supplementary files (Rummagene). Names were converted to human gene symbols, whatever the organism studied; row order is not kept.

Column: v1.xml-Table_1-Mouse
Genes (17): TUBA1B, TUBA1C, TUBA3C, TUBA3D, TUBA3E, TUBA4A, TUBA4B, TUBA8, TUBAL3, TUBB1, TUBB2A, TUBB2B, TUBB3, TUBB4A, TUBB4B, TUBB6, TUBB8
